Paper: PMC4294358
Source: Rummagene, which extracts columns of genes from supplementary tables. Genes are given as human symbols even where the study used another organism, and not in the table's order.

Column: oncotarget-05-11345-s004.xls-Legend-Column_name
Caption: to compile comprehensive interactome maps to elucidate these phenotypes (Supplemental Tables 1, 2 and **3**)
Genes (331): CCR10, ITGA6, TFCP2, ADAM9, CCL13, ITGAV, TTK, IL4, STAT4, LDLR, SELE, SMAD2, FGR, FOXP3, IRF4, EBF1, HDAC11, STAT3, STAT6, TK1, APOA1, SEZ6L2, VLDLR, MAG, BATF, SP3, MMP13, CCR2, MTA1, CCL20, PAX7, ABL2, LAMC2, IRF2, PLK1, ADAM17, RPS6KA5, SMARCA4, ZAP70, E2F4, CD81, CCL5, IRF8, PDF, PCSK4, NR5A2, FLT1, BMP1, PKM, IL2, CXCL9, ARNT2, TMPRSS11E, IRF1, STAT5A, KLF6, HP, TBX21, JAK2, IL6, CXCL11, IFNG, NFYB, VCAM1, PAK6, SELPLG, SYVN1, IL5, CD82, TCF12, DDR1, PAK1, ZEB1, PDGFRB, GRK2, PTK2, HAVCR1, CD28, LRP8, TGM2, SNAI2, STK39, CD4, TEAD4, NFIC, ACKR1, HMBS, MMP2, TEAD1, PRKCSH, ZNF217, CLEC10A, TLR4, ROCK1, PAK2, IL36G, DBP, E2F3, CCR4, ITGB2, MMP8, CHST4, CDK2, PAX5, CDX2, CCR5, MMP15, DNMT1, WNT4, HIF1A, IFNGR2, MITF, AGTR1, PAX8, NAB2, IL17A, POU2F2, POU2AF1, APOA2, HDAC1, PCSK7, CD72, E2F1, MMP14, TBX2, RIPK2, ELF5, TXNDC5, CD9, USF1, FOXO1, CD74, CD2, CREB3, STAT1, CDK3, FOXE1, TCF3, E2F2, ETV4, ENO1, SPN, UNC5A, C1RL, FZD10, CARM1, DMTF1, PDGFA, ITGA3, IRF9, PRKCB, PDIA3, BMP4, SATB1, LAMA4, DOHH, LHX2, A2M, KLF5, HDAC6, NKX2-1, DLX1, AHR, LIMK2, ALAS1, BMAL1, STK3, APP, CCR1, MGAT5, EPHA10, CD47, CHUK, ETS1, HLA-DMA, JUN, SELL, ADAM10, ACLY, FGF2, OXTR, LAIR1, ITGB3, CCN2, PF4, SPHK1, NFYC, JAK1, CREB3L3, IRAK1, CD151, TWIST1, IL18RAP, PBX1, WT1, CXCR3, CD55, RORA, HABP2, NR1H4, E2F7, IL1RAP, MAPKAPK5, LAMA2, ETS2, EPAS1, IRF3, TAS2R13, BLK, FOXM1, PPARA, SNAI1, CD53, CUX1, MMP12, GATA1, AKT1, SMAD3, LATS1, PRKCA, ZXDC, UBE2C, CD44, RUNX2, ROR2, RXRA, FCER2, SRF, SPDEF, MMP9, TLR9, PRKCG, SPI1, ERG, ARNT, KLF4, ARHGAP24, TXK, SMARCA2, TIPARP, CSF2RB, HDAC3, SMAD4, NDUFB8, POLR1C, BACE1, FLI1, CD79B, CREB3L1, ZBTB16, USF2, ITGB4, EP300, NFYA, ITGAX, KDM3A, LAMB3, ITGAL, TNFRSF1B, GDE1, KDM6B, STAT5B, TSPAN12, PPARG, BHLHE41, ADAMTS1, DDR2, ITGAE, CREB1, ITGA4, DBI, VDR, TNF, TBXA2R, CCL2, GFI1, LAMA5, CCL8, GCH1, ZHX3, RARA, MASP2, IL5RA, CCR3, CD69, MEIS1, IL10, ADAM15, EGR1, NFIA, SIAH2, CD79A, TFAP2B, CCL7, ICAM1, EZH2, ITGB1, HDAC2, PVR, MIF, SP1, ITGB5, ITGA5, SERPINE1, IL36R, MYC, SCARB2, NFIL3, HGF, BMAL2, ELF1, APOE, MMP20, RARRES2, EGFR, IL9, DPP4, FSHR, ROCK2, KAT2B, CD14, NANOG, CXCR4, IL13RA2, PTPRC, RUNX3, ADAM28, CAMP, HSF1, FOXO3, GPR160

Column: oncotarget-05-11345-s002.xls-Legend-Column_name
Caption: annotated pathway analysis tool MetaCore™ to compile comprehensive interactome maps to elucidate these phenotypes (**Supplemental Tables 1**)
Genes (162): LIMK2, APP, IL2, CXCL9, DPP4, IRF5, FOXO3, IFNA4, ROCK2, EGFR, CCL20, IFNA7, HSF1, STAT5B, RXRA, CXCR3, TCF3, CD44, CCL19, EBF1, LHX2, JAK2, RARA, HDAC3, RARB, SOX18, ITGAM, CHUK, ITGB7, SPIB, MBD2, HES1, CREB1, TEAD4, NFYB, TTK, STAT6, VCAM1, MBD1, EZH2, CD14, JUN, ETV5, HDAC2, PNKD, RUNX1T1, FOXP1, HMGCS1, IRF3, SRF, STAT5A, CCR2, USF1, EGR1, SMARCA4, IRF4, IFNB1, IFNAR2, MMP2, RUNX3, GATA1, PPARA, CCL8, PAX5, SPI1, VDR, IRF1, HDAC1, TFCP2, RUNX2, MMP9, SPDEF, ICAM1, AHR, CXCR5, CCL13, SP3, MMP12, LRP8, IRF2, CXCL11, IRF8, KDM6B, HGF, PF4, CXCR4, CCR5, VLDLR, CCL2, CCR4, HIF1A, FGF2, FGR, NFYA, CCL5, IRF7, A2M, ITGA9, PAX8, E2F4, PPARG, ZAP70, POU2F2, MYC, RXRB, STAT3, MMP13, HLF, ZBTB16, SP1, CD81, STAT2, NFIL3, CD79B, FOXO1, ZEB1, FCER2, CMKLR1, LITAF, WT1, EP300, MITF, MASP2, E2F2, E2F3, TXK, E2F1, DNMT1, TEC, RARRES2, TBX21, CD9, IRF9, FOXP3, SMARCA2, CDX1, STAT1, NR1H4, ETS1, TCF12, CD69, CCR3, CD2, POU2AF1, USF2, IFNG, ETS2, C5AR2, GHR, CCR1, NMRK2, CDK3, JAK1, TFAP4, IL36G, FLI1, ITGAV, FOXM1, JAK3, UHRF1, HLA-DRA, KLF4

Column: oncotarget-05-11345-s003.xls-Legend-Column_name
Caption: tool MetaCore™ to compile comprehensive interactome maps to elucidate these phenotypes (Supplemental Tables 1, **2**)
Genes (288): CD55, TEAD4, BATF3, CTCF, CREB5, ITGB4, MMP9, CCR3, CLOCK, CD151, FOXO1, ADAM17, IRF8, CDX2, CLEC4M, DBP, EP300, FGF8, PAX8, CXCR3, HLF, USF2, ETV4, HMBS, SPHK1, SULF1, JAK3, SP4, APOA1, CITED2, ITGB7, CXCR4, SELPLG, IL5, CCL2, ARNT, CCN2, EGR1, ADAM28, ITGA2B, CCR4, BACE2, CR2, CCR1, DNMT1, EZH2, TFE3, ETS2, GATA1, ITGAL, CCRL2, FGF7, RXRA, BMX, CD81, BLK, KLF6, JAK1, PCSK6, HLA-DRA, STAT5B, CD86, LIF, TBX21, HSF1, BACH1, E2F2, RARA, ADAM9, LRP8, SMARCA2, MITF, PAX5, CXCR6, IRF5, CLEC10A, HOXB4, PDGFRA, TFAM, AHR, CD79A, FCER2, TSPAN12, CCL8, IRF9, HLA-DQA1, PTK2, LATS1, MMP2, TWIST1, BHLHE41, MASP2, FOXP2, ETV5, ITGB6, KLF4, CD72, CCL13, POU2F2, TNF, NR4A1, CD47, SPIB, E2F1, KLF5, CXCL11, HLA-E, TCF12, PDIA3, CCR5, RUNX2, IRF4, HLA-F, BACE1, POU2AF1, MYC, HDAC2, RPS6KA5, STAT5A, PTPRC, ZBTB16, HDAC3, CD53, EGFR, ACKR1, CCR2, ROBO1, CD2, KDM6B, CD79B, CD69, KAT2B, CREB3, ITGB2, ACO1, IRF3, NANOG, LY96, RARRES2, IL15, ELF1, JUN, CCL5, DMTF1, CD5, IL36G, DDR2, ITPR3, SOX18, RELT, SMARCA4, CAMP, CD36, CD28, CD74, SP1, OLIG1, CCR10, AKT1, IL3, SP2, TCF3, CD14, SMAD3, VDR, CCL7, TLR4, SMAD4, HDAC1, HLA-DMA, ITGB5, VCAM1, NFIC, CXCR5, RORA, DPP4, STAT3, TFEB, ITGB1, LAMC2, MMP13, IL18, XBP1, PF4, ALK, ERG, WT1, PDGFRB, ZAP70, RXRB, ETS1, HES1, STAT4, FOXP3, CCL20, CD37, IL2, HABP2, CD82, GFI1, SYVN1, CD44, BATF, TSPAN4, ADAM10, IL13RA2, EBF1, BAP1, TREM1, ARHGAP24, IRF2, RUNX3, GHR, ITGAM, ADAM19, JAK2, ADAM15, FOXM1, STAT1, CD9, FLT1, NFYA, SMAD2, NDUFB8, MRC2, EPAS1, CXCL9, PROX1, PPARG, MTF1, BMAL1, SOX9, FGF2, CD38, ICAM1, CREB1, ITGAV, SERPINE1, LHX2, VLDLR, ITGA5, SRF, MMP12, SP3, DRAP1, ITGAX, TFAP2B, MGAT5, IL9, FOXO3, MMP14, VIP, STAT6, EGR3, NFE2L1, MBD2, APP, USF1, C5AR2, IL17A, FLI1, M6PR, IL4R, LAMB2, IRF1, SPI1, ADAMTS1, CD209, ITGA3, TFCP2, PCSK5, ITGB3, CD4, IKBKB, TIE1, SELL, FPR2, GTF3A, IFNG, MALT1, NFIL3, HIF1A, TCF4, ITGA6, PPARA, IFNGR1, IL6, IL4
